Paper: PMC3694105
Source: Rummagene, which extracts columns of genes from supplementary tables. Genes are given as human symbols even where the study used another organism, and not in the table's order.

Column: pone.0065744.s001.docx-0-Gene
Caption: between rs1801394, rs1801131 and rs998382 polymorphisms and the %5mC levels in the control group. **Table S1**  DNA methylation levels for each SNP tested. (DOCX)  Click here for additional data file
Genes (5): DNMT1 DNMT3A DNMT3B MTHFR MTRR
